Paper: PMC9988861
Gene lists read by software from the paper's tables and supplementary files (Rummagene). Names were converted to human gene symbols, whatever the organism studied; row order is not kept.

Column: 41598_2023_29014_MOESM2_ESM.docx-1-Antigen
Caption: Supplementary Information 2
Genes (7): SOX2, TJP1, VSX2, RAX, CRX, RLBP1, SNCG
